Paper: PMC8459994 (part 1 of 2)
Source: Rummagene, which extracts columns of genes from supplementary tables. Genes are given as human symbols even where the study used another organism, and not in the table's order.

Column: pone.0257343.s004.xlsx-PPI_network-Unnamed_1
Caption: Results of CytoNCA analysis.(XLSX)  Click here for additional data file
Genes (994): NUTF2 GBF1 CXXC1 MBD2 CSF2RB TPI1 ENO1 SGSM3 TRAPPC3 TBL1X GUK1 UBAC1 ZNF384 CLK1 MYL12A RBBP4 SRSF5 HSBP1 GEMIN6 ARRB2 ETFA TIMM10 DCTPP1 POGK NHP2 CD22 UBA7 NADK NCOA4 RELB ELF4 RNF13 ARHGDIA EEF1D RPS14 SH3BGRL3 KPNA6 SPATA20 RPL34 STAMBP ALDOA PIM2 HNRNPC MAPRE2 AKT1 CD81 JMJD1C TSPAN14 RPL6 TUBB4B MEA1 ZBTB22 BPTF PDE6D IL2RG HDAC6 PLEKHM2 SH2B2 STK24 SNRNP70 RPS16 APH1A RGS3 VPS51 ADAM19 SLC25A1 COPS4 DHX30 FUCA1 MAGED1 BRD4 FAM222B PRDX1 TBC1D9B MED12 CASC3 KDM4A CNPY3 MAP7D1 SRRM1 CUL9 WDR13 PPP3CC WNT10B FAM193B EIF4G2 ZNF586 UBA1 RPL9 TMEM214 UBB CSNK1D GABARAP GABBR1 PALM2AKAP2 CEP192 PDPK1 PTDSS1 CCNI GTF2B WIPI2 ARL6IP5 PAFAH1B1 APEH TTF1 HADHB ATP5F1A ZNF335 NARF BTBD2 TNK2 P2RX4 YWHAQ HIP1R HLTF RPS5 WDR83OS PPDPF TAX1BP1 UBA52 RPS27 SIPA1 PNPLA6 VASP CDC40 FBXO7 RPP14 RBM4 ZNF148 UBE2V2 TNFRSF10B IPO13 PSTPIP1 BAG6 TSC22D4 SON LPCAT1 CSDE1 CHMP1A STX12 UBE2H EMP3 ATRAID CLCN7 ARAF EIF3M ELOB CNOT7 KLF13 LSP1 PABPC3 DENR AAAS CYFIP2 MAP2K3 RHOBTB2 PRKD2 PLEKHO1 KANSL2 PGGHG TRMT112 BRD9 GSTK1 BAG1 ATP5MC1 ABHD17A SZRD1 POLR2I XAB2 POLR3K ABHD14A TNFAIP3 LAT2 RNPS1 TUBD1 RPS3A GM2A TMEM109 PSMD4 TIMP2 CFL1 GTPBP6 P4HB SH3TC1 RNF187 MYO18A MED16 ESYT1 SSBP3 ZNF443 TEX10 SLC25A22 POLM SH3BP5 ATP11B DPH1 PRPF4 SREBF2 SNRNP40 MRPL2 CRYZ BAZ1B RPN1 NFATC1 PRKACB DBP SINHCAF ALDH18A1 ZNF839 RTRAF GPSM3 RPL39 ATP5ME ANAPC2 CD320 TNIP2 MSN GRK2 RPL27A PYCR1 CDK2AP2 MAPKAPK2 RPS4X RAP1GDS1 TUBB3 PPP1R12A SNX3 CAP1 PARVB HELZ DUS1L RBM4B SNX27 GLUD1 XRCC5 RPS6KA1 CABIN1 HTRA2 JUN SLC25A11 RPL37 PCSK7 TRRAP ABHD17B AUP1 H2AC18 CENPT SPTAN1 S100A6 ANXA5 CLIP1 NEK7 ILF3 SPINT2 WDTC1 STK10 MRPL39 SQOR VEGFB RUFY1 MRPS10 CD37 CALCOCO2 FKBP1A USP11 RPL28 CSNK2B BAZ2A BANF1 KIF5B NFKB2 KAT6A KLF3 BDH2 WDR45 JUND USP21 LSR MLF2 CDC37 PLPBP BLK SMPD4 FAM111A RETREG3 NDUFS8 TECR DAP RASSF1 BST2 LSM7 KCTD7 RHBDF2 PLD2 SYNGR2 DDX41 CD19 TOP3A BACH1 GPHRB STUB1 BSG CUL1 PNOC CHD8 AGPAT1 CALM1 SRP72 OAS2 UBE2V1 RPL10L KPNB1 SCAMP3 VIM MED15 TLN1 SLC41A3 RGS14 ATG13 STT3A LRRC47 EIF1 LAMP1 WDR6 SCMH1 THEMIS2 IL11RA CDK11A COPS7B ZFP36L2 SEC24C ARHGEF2 RNF220 SNRPD1 TAF12 RPS15A CNNM3 PKD1 GOLPH3 DDX5 MED22 NUMA1 PSD4 ANXA6 SPG7 PDHB VTI1B PPP1R11 RAB22A AKAP1 GLRX GATAD1 IQSEC1 GNB1 TRMT5 RNF4 GMIP DYNC1H1 FKBP15 PTPN18 STAT3 GNG10 BAK1 SASH3 CSNK2A2 TMED5 HLA-E ETHE1 BANP PIGP WBP2 PIK3R5 UPF3A TUBA1C CSTF3 RBCK1 SNRNP35 LILRB1 RANGRF GORASP2 KRI1 ENY2 APBB3 PTGES2 DAXX COX7A2L SNRNP200 GANAB SLC5A6 BCL7A ATG14 PFDN2 AHCY ACTB KCNJ5 HDAC5 H4C2 MICAL3 ZC3H14 MAP3K11 GNB2 CEP85 GSN NISCH PCBP1 TMX4 KCNAB2 NCSTN SF1 DCTN1 GPR132 EIF3I STX6 COBLL1 RAB1B RPL18A FAM13B TMBIM1 MAP2K2 TRIO KDM2A MAP4K1 ARID5B BAP1 STAG2 RNF146 COPE UBE2I PAXBP1 EIF3A HK1 VPS52 EPHB6 FCHO1 VPS37B INTS11 COPS8 ASH2L SUPT5H RPL12 CDCA4 KCTD13 ARFIP2 NCOR2 SCAMP2 GTF2F1 HDLBP SEMA4D SH3GLB2 UTRN RPL10A CHKB MSL2 PLOD3 TPCN1 HIPK1 KLRG1 IRF3 ACAP1 AP1G2 COTL1 MAX DVL1 TCTN2 ZFP36 PTOV1 MRPS33 TLE4 CALM3 ANXA11 ILK GNAS DNM2 STK25 SPPL2B AP2A2 ITSN2 ATP2A3 RPS12 DAP3 SYNRG ELK1 METTL9 MCRS1 SYNPO CLPTM1 SETDB1 STAU1 DGKZ ACAA1 SYT2 RPL35 ETS1 SNRPA SLC38A10 GPR18 CDKN1B SET RNF10 CLIP3 LY6E CIZ1 MYG1 CTR9 MCTS1 FLNA BTG1 RPS2 PFKP EIF4EBP3 NOL7 MRPL48 NELFB SHFL GABPB1 NCOR1 RBM10 ICAM3 SULT1A4 PPIE PREB MANBA MRS2 PEDS1 ZNF211 MCM7 EEIG1 CLSTN1 RHOG PTPN9 TMC6 SRRM2 GDI1 HECTD3 USP10 TOB2 USP3 ABCC10 GCN1 MPRIP RFC1 INTS3 ARHGEF1 MMADHC DR1 RAB5C ZHX2 EVL TBC1D17 TBC1D1 DENND4B CAPN1 BET1 PTMA R3HDM4 GOSR1 PITPNM1 PSMF1 HMGA1 ACO2 DNAJA3 PSME3 PMF1 ATP6AP1 STAT6 FBXO16 HLA-C ATP5F1B RIPK1 SPIB ATP5MG UBE2M PTPRCAP LHPP FAM162A PNPLA2 EFHD2 PRPSAP2 TBC1D10B ECSIT ATP6V0C STX5 DGKA SSRP1 ANKRD27 NAP1L4 ERMP1 PRKCSH MRPS22 KBTBD2 CTDNEP1 EDEM2 HEXA YTHDF3 MAP3K14 BTG2 HILPDA ARPC4-TTLL3 NUCB1 PLAC8 ANKRD11 RIN3 MCCC2 CORO1A EXOC1 ZNF544 NDUFB2 HNRNPUL1 RPL38 CHTOP ACTN4 RPF1 HDHD3 RNF38 TTC31 CAD CALM2 PTCRA HPS1 TUBA1B MBTPS1 SERINC1 SFPQ EHMT2 ZBTB24 LITAF RAB5B SUN2 SF3A2 TMEM39B SULT1A3 IRF2 MGST3 ZSCAN32 UBTF YARS1 WDR11 H1-10 PKM OS9 PRICKLE4 LIMS2 OSER1 IL1RAPL2 DUSP3 MAP4K2 GRPEL1 VPS4A FAM32A JAM3 TUBB MYO9B FGD2 FMNL1 UBR5 PABPC4 MICAL1 SDAD1 DDX11 POLR2A UQCR10 POM121C ARHGAP15 NSA2 PTCD1 DRAP1 PRRC2B SPOCK2 MACROH2A1 TFEB H2AZ2 SRM CCNL1 ZNF324 TPR CLTA LIMD2 DCAF8 PSMC2 GGA3 LSM2 CHMP2A MINK1 KCNMB4 ABCA1 CD79A AGAP5 FLOT2 BCL7C ARL2BP TRAPPC11 MTO1 ACTG1 PIK3CD ASXL1 TGOLN2 MTMR14 NFKBIA MRPS17 EIF4G3 HEXB GADD45B EHBP1L1 CORO1C WASF2 DNAJC2 USF2 COPS6 JUP PPP4C MAN2B1 ACIN1 NSUN3 HCLS1 TMEM259 SEC24B PSMD5 NXT1 SKIC2 MRPL18 ALKBH1 KDM5C COMMD10 PECAM1 ACTR2 PABPN1 PARP8 PCIF1 FBXW11 ELMO1 TOLLIP RAD23A ENO2 ARF6 RNF19B CYB561D2 PPP1R14B CD44 TBX21 ARHGAP17 AMMECR1 PEBP1 C18orf32 LRP10 ARPC4 CBR4 EIF3B CPNE1 PRRC2A ODF1 ADIPOR1 PTBP1 MAPK6 DIAPH1 INTS8 BRD2 MVP GRK6 SUPT4H1 RPL29 NR1H2 UCP2 MX2 GPI RUNX1 RPL15 POLRMT TRPV2 SLC12A6 PCBP2 DNAAF5 DNMBP PSMC5 USP5 ZNF76 RELA SEC31A COPG1 RAE1 PRDM2 CDK16 PMPCB TUFM IST1 PPP6R1 TARS1 PARP1 MRPS18A RBM42 NCF4 INPP5E COA3 KLK1 MCFD2 NAGPA ARHGAP4 TYK2 KDM5A GRINA HDGF BIRC2 TIMM8B LMAN2L RXRB MEN1 PPP2R1A STK17B SMYD5 INTS15 CIC TPP1 HYOU1 AKAP17A PHB2 ZC3HAV1 SLC30A1 SNRPD2 HNRNPA0 PSPC1 NIPSNAP2 RPL13A RFNG JPT1 GMPR2 PAGR1 HSP90AA1 NME4 MRPS31 HGS RAB8A DDX39B SCAP RRAGA DNPEP TLE5 RPL7A SLC17A9 CNP KCMF1 ORAI3 GBP2 ATP6V0E2 GSS TRAPPC6A CDC73 PRMT1 VPS13B GTF2H5 SLC75A1 SAFB2 NDUFA8 NEMF POLDIP2 EHD4 OGFOD1 SPI1 MDC1 H2AX CANX OSTF1 KLF2 ANKMY2 MCCC1 NFKB1 CBFB PEF1 TPM4 ATP6V1E1 SH2B1 BCL7B NUP93 UQCRC1 HIRA IKBKG ZBTB5 EML3 ASB6 GMPS DNAJC8 CPSF7 CSK WDR70 IRAK1 CDK7 RPL21 NONO CRMP1 CD74 INTS5 TM9SF4 SF3B4 INPP5D SF3B2 PLEC EBAG9 YIF1A INO80B IRF1 SHOC2 TKT IKBKE BBLN WAC IL16 PQBP1 RAD54L2 NMD3 UBP1 PHB1 NIT1 PPP3CB RPL23 PTPN6 GIT2 MED25 ATP5PD OGDH COX7C SNX19 CAPNS1 ZNF282 CERS2 MCM3AP CAPZB PYGB ELOVL5 TAPBP RFXANK TSFM ZYX RGPD5 WBP11 RPRD2 HSPE1 SDF4 NT5C2 LYN XPO1 PTK2B S100A4 MEPCE RAB2A HDDC2 UBE2L6 EIF4B TAF10 CARS1 CRBN CSNK1E ULK1 SPEN GNAI2 GYS1 FCMR NOTCH2 PEA15 ADA2 CS TNIP1 COX6B1 NDUFC2 PCDHGA11 HMGN1 NOMO1 LARP1 KDM1A TP53 ADPGK TAF1D CTBP1 TRIM28 ITGB7 RALY ADCK2 ADRM1 PRKCD ST14 AHCYL1 IL27RA ME2 NUP42 RPS6KB2 BASP1 TCIRG1 ESD PFN1 MRPS34 RAB29 SLC15A3 RGL2 PCMTD2 PRPF8 COX4I1 MAST3

Column: pone.0257343.s004.xlsx-Subnetwork-Unnamed_1
Caption: Results of CytoNCA analysis.(XLSX)  Click here for additional data file
Genes (281): RAB8A RPL39 HSPE1 WDTC1 SNRNP40 RPL10A P4HB PPIE ACTR2 SNRPD2 BIRC2 RPS16 ATP5MG KDM1A H2AC18 PPP2R1A EHMT2 LYN UQCRC1 PSMD5 GTF2F1 RPS2 RPL28 ETFA HK1 DENR CHTOP GTF2B SRRM1 LAMP1 AKT1 RPL12 TRRAP FBXO7 GTF2H5 SEC31A CS JUN ASB6 HNRNPUL1 TUBA1B PABPN1 UBE2L6 UBA1 NSA2 C18orf32 MCM7 RBBP4 PECAM1 RNPS1 TUBB4B ATP5PD LSM7 PQBP1 TGOLN2 STX5 SEC24B ILF3 NMD3 CFL1 PRKACB CTR9 HNRNPC CANX SPTAN1 ENO2 SF3A2 GRPEL1 SNRPA NHP2 TPR PCBP2 COX4I1 SETDB1 BRD4 XPO1 ACTN4 CD44 NCOR2 RPL21 H4C2 RAB5B ATP6V0C EIF3B RPS5 RPL37 RPN1 TLN1 PTBP1 MRPS18A COX7C PARP1 POLR2A PRPF8 SFPQ RHOG PLEC RPS14 YWHAQ ATP5MC1 CSNK1E CHD8 WBP11 SSRP1 DNM2 EIF3A HGS ENO1 MAP2K2 COPS6 RPS12 SRSF5 IRF1 KDM5C EIF4B RBCK1 NFKBIA SF1 CALM1 EIF3M TUBB ALDOA EIF1 SRRM2 TPI1 HDAC6 CSNK1D SNRPD1 PRPF4 MEN1 CDK7 CARS1 SF3B4 RIPK1 XRCC5 PDHB SRP72 NDUFS8 CPSF7 RPL27A PFN1 RELB RPF1 BPTF COPG1 ASH2L CSK PSMC5 SKIC2 PMPCB RELA PHB1 CDC73 RPL38 RPS15A H2AZ2 PSMC2 UBE2I ILK DDX5 OGDH SNRNP200 CSNK2A2 RPL18A RPL34 PYGB TRIM28 PRMT1 CD19 HNRNPA0 RAE1 CAPZB XAB2 ANAPC2 KPNB1 KCTD7 HDAC5 RPL15 CLTA ATP5F1B FBXW11 PSME3 UBE2M RNF4 DNAJC8 RPL10L SPI1 MRPS10 GPI CSTF3 UBB NFKB1 SNRNP70 SUPT5H RAD23A PCBP1 MDC1 PKM RPL35 UBE2V1 CSNK2B ANXA5 DYNC1H1 DDX39B SF3B2 IRF3 UPF3A RAB1B MSN DCTN1 RPL23 HSP90AA1 ELOB ACTB TNFAIP3 RPL9 TOLLIP DAXX COPE MRPS33 PFDN2 TKT ARRB2 CDC40 SDAD1 PSMD4 H2AX IRAK1 NDUFC2 PRDX1 FLNA RPL7A ADRM1 CASC3 RPL13A POLR2I ARF6 GNB1 YARS1 PRKCD ACO2 LSM2 EIF3I GOLPH3 TIMM10 MRPL2 GMPS CDKN1B TSFM PTPN6 ALDH18A1 PEBP1 RPS4X ATP5ME RPS27 SEC24C RPS3A CAP1 NFKB2 RPL6 RPL29 PAFAH1B1 MRPL39 UBA7 MAP3K14 TUFM IKBKG NCOR1 ACTG1 AP2A2 TEX10 STAT3 RAB5C ATP5F1A TP53 UBA52 STUB1 COPS4 UBE2V2 CUL1 EEF1D

Column: pone.0257343.s004.xlsx-Core_network-node1
Caption: Results of CytoNCA analysis.(XLSX)  Click here for additional data file
Genes (107): PLEC RPS15A POLR2A MRPL2 STAT3 RPL7A RPS14 DYNC1H1 XPO1 ACTG1 RAD23A CANX POLR2I PARP1 RNPS1 TUBB UBE2I PRPF8 RPL10A DDX39B MCM7 TP53 RPL13A GMPS KDM1A PPP2R1A SRSF5 UBE2M PSMC5 RPS16 RPL18A ENO1 PTBP1 RPN1 RPS27 SF3B2 RPS2 EIF3I SNRPD1 TUFM RPL12 PSMC2 PHB1 RPL29 RPS3A TPR RELA CSTF3 SF1 RPS5 RPL35 MRPS10 GTF2F1 PCBP1 ACTB PRMT1 RPL37 CSNK1D RPS4X RPL15 EIF3A COX4I1 RPL6 HDAC6 TPI1 NHP2 HK1 DNM2 CSNK2B UBB TUBB4B CASC3 HNRNPC PEBP1 AKT1 RPL9 ATP5F1A KDM5C HSP90AA1 ELOB PKM ILF3 CUL1 KPNB1 SNRPD2 CFL1 NCOR1 DDX5 RPL27A STUB1 H2AX PCBP2 PFDN2 HSPE1 NFKB1 JUN NFKBIA EIF4B ATP5F1B PSME3 EIF3B UBA1 UBA52 RPS12 RPL23 PSMD4 NMD3

Column: pone.0257343.s004.xlsx-Core_network-node2
Caption: Results of CytoNCA analysis.(XLSX)  Click here for additional data file
Genes (109): RPL9 STUB1 RPL12 PSME3 TPI1 UBA52 MCM7 UBE2M PFDN2 NFKBIA XPO1 DYNC1H1 YWHAQ RPL29 NFKB1 EIF3I ATP5F1A KPNB1 EIF3A TP53 UBB RPL35 RPS5 PEBP1 RPS12 CANX HDAC6 KDM1A PSMC2 ELOB PRMT1 HNRNPC TPR HSP90AA1 RAD23A RNPS1 RELA CFL1 AKT1 TUFM HK1 PSMC5 CUL1 RPN1 STAT3 RPL27A SNRPD2 POLR2A COX4I1 UBE2I XAB2 GTF2F1 EIF3B PTBP1 WDTC1 PCBP1 HSPE1 GMPS JUN SF3B2 RPL18A RPS15A YARS1 EIF4B UBA1 DDX39B PLEC NHP2 RPL37 RPL6 ENO1 RPS14 SNRPD1 NMD3 RPS2 UBE2V2 RPL15 PHB1 PCBP2 PARP1 ILF3 RPL13A H2AX TUBB MRPL2 RPS27 RPS16 TUBB4B SF1 ACTG1 CSTF3 POLR2I ATP5F1B RPS4X PSMD4 MRPS10 PKM KDM5C RPL10A CSNK2B PPP2R1A RPL23 DNM2 RPS3A PRPF8 NCOR1 RPL7A SRSF5 DDX5

Column: pone.0257343.s002.xlsx-Genes_in_each_module-Module_blue
Caption: Genes in each module.(XLSX)  Click here for additional data file
Genes (1019): MAST3 HIRA GTF2F1 RPS3A COBLL1 CD79A RPL29 CEP85 SYNRG GABARAP MED15 LAMP1 SH3BGRL3 SNRNP35 RPL9 ATP6V0C OAS2 POLR2I BBLN JUN PTGES2 SLC25A11 CSNK1D DNMBP COMMD10 PRKACB ARPC4-TTLL3 LILRB1 ZYX MRPS22 RPRD2 CSF2RB MAP4K1 SRRM2 FAM222B HMGA1 CHKB BET1 SPIB CHTOP BSG CDCA4 RAB22A USP3 SLC30A1 MAP4K2 RELA TAX1BP1 RPL35 TBC1D1 DVL1 DDX11 IQSEC1 INTS11 ATP11B EIF3I TSC22D4 CTR9 ADIPOR1 RPS15A ETHE1 FCHO1 TRIM28 PRKD2 ADA2 NR1H2 SH2B2 MICAL1 SPEN ARHGDIA SLC5A6 RPL37 DIPK1A CLIP3 SNRPD2 ELMO1 MBTPS1 CAPNS1 AKAP17A ARPC4 MCCC2 TLN1 COA3 MPRIP SNX27 CUL1 RHBDF2 SNRNP40 SIPA1 ASB6 MED16 ZNF443 SUPT4H1 RAD54L2 ARHGEF2 SF3A2 DHRS7 UBE2M SH3TC1 INTS3 ESYT1 ZNF544 ZBTB24 NCF4 PCBP2 GNAS MED12 PTPRCAP SNRNP70 NME4 FUCA1 GNB1 DBP DNM2 CSNK1E WDR45 SF3B2 EIF4EBP3 PHB2 KCTD7 CLTA VTI1B HELZ KDM4A ZHX2 TMEM109 FAM13B PHB1 USP10 LITAF COX7C TTF1 BCL7B CPNE1 SNRPD1 PYGB MRPL48 NFKB2 TEX261 ENY2 BLK PEF1 FAM32A NMD3 PSMD4 XRCC5 PSMF1 CASC3 HK1 RPS16 NUCB1 PFN1 DUS1L PKM BAK1 STT3A GOSR1 RBCK1 BST2 KCNAB2 TUBA1C ZNF586 KCNJ5 NCOA4 ZNF32 ZC3HAV1 ATG13 TBC1D10B PRR14 HLA-E SEC31A PTPN6 AUP1 ARHGAP4 CNP PTBP1 LARP1 GNG10 RBBP4 ALDOA RALY MANBA SASH3 HYOU1 UBE2L6 PPP3CC PABPC4 MED22 KANSL2 DENR CSNK2B TM9SF4 ETS1 MAP3K11 ARL2BP SFPQ FKBP1A TNK2 DCTN1 LYN MBD2 ITSN2 BTG2 ZNF211 UBP1 CCNL1 RAB8A RPS27 SZRD1 SNRPA IL16 BCL7A CCNI P2RX4 PITPNM1 ANXA6 TPCN1 WDR13 ANKRD27 BAG6 RNF10 NDUFC2 SREBF2 EVL KBTBD2 VPS51 MRPS10 TLE5 DIAPH1 RBM10 CNPY3 ATP6V1E1 KRI1 POLRMT TIMM10 VIM YARS1 TMX4 FASTK CDC73 HCLS1 CDK7 EIF4G2 TCIRG1 KCMF1 MCRS1 PSPC1 WNT10B CYFIP2 AHCYL1 TUBB MACROH2A1 TRRAP CHMP1A R3HDM4 RNF38 NSA2 BRD9 KDM2A ATP6AP1 ADAM19 APEH STUB1 S100PBP NOMO1 ARF6 GDI1 UBE2H TBC1D9B TBC1D17 RPS6KA1 TPR NISCH SDF4 RPN1 PPP1R11 PMPCB COPS8 EPHB6 TECR CALM2 RPS4X GTF2B RPL27A ZNF324 KLF13 EHD4 ZSCAN32 RPL28 MMADHC TIMP2 TNFAIP3 UBA52 KPNA6 EML3 AMMECR1 TMEM259 RTRAF RBM42 TARS1 OS9 COPE PPP6R1 UBB WBP2 PRRC2B SLC75A1 GMPS EIF3M ARAF NXT1 TOP3A NPIPA1 ERMP1 TMBIM1 CUL9 FOXO3B P4HB CERS2 AMIGO2 RGL2 EMP3 PARVB ETFA FBXO7 RPL21 GMPR2 CIZ1 BIRC2 ACIN1 AP2A2 RFNG SEC24B SDAD1 TAPBP MTMR14 DAP3 ICAM3 HILPDA HPS1 WDTC1 OGDH LIMD2 DDX5 PLPBP PDHB RAP1GDS1 IL27RA SUN2 WDR11 FLOT2 ATRAID UBA1 MCM7 USF2 MTO1 SON GATAD1 RAD23A TNIP1 NADK CHD8 RFXANK CRBN MICAL3 ARHGAP17 PABPC3 COPS4 RIN3 LSM2 SRSF5 ZBTB22 AKAP1 ABCA1 MDC1 ATP5F1A KCNMB4 HTRA2 ALKBH1 PCSK7 UCP2 PPP2R1A PLEC SPATA20 TRAPPC3 SH2B1 NUP42 RPL6 SAFB2 SMYD5 RAB2A SCAMP3 SRP72 BAZ2A TRAPPC11 RHOG CDC37 ELOVL5 CSDE1 HNRNPA0 PABPN1 HDHD3 SLC25A1 ZNF580 IRF2 LY6E CIC DPH1 KLF3 CRMP1 LAT2 KLK1 FBXW11 BANP PNPLA2 ATG14 SNX19 TOLLIP MYL12A DGKZ ZNF282 RPL39 PTDSS1 SPPL2B WBP11 SH3GLB2 GABBR1 RGPD5 RAB5C APBB3 NOL7 GSTK1 CD320 APH1A PCDHGA11 TKT PPP1R12A NEK7 PRMT1 NUTF2 HIP1R PQBP1 CDK2AP2 H2AZ2 TSPAN14 SET SSRP1 RPL15 NDUFA8 CD74 LRP10 ODF1 HDAC5 WDR83OS UBA7 INPP5E PMF1 NCSTN MRPS17 FCMR ANAPC2 OSTF1 PARP8 HLA-C MAP3K14 CTDNEP1 ARRB2 TMPRSS5 PIM2 STAT3 PSMC5 STAT6 S100A6 SPOCK2 ADCK2 MAGED1 GNB2 CS RPL13A CXXC1 PSMC2 DNAJC2 CALM3 IPO13 GYS1 H2AC18 GSN HDLBP ATP2A3 RNF187 NCOR1 EEF1D DAP PPP4C MRPL39 GPHRB CRYZ PTK2B PIK3CD NCOR2 YIF1A OSER1 HIPK1 MEA1 CAD MAX TYK2 CLCN7 NFKB1 SULT1B1 RUNX1 UQCRC1 SCAP ITGB7 PNOC RELB RAB29 BDH2 TAF10 PAGR1 STK24 RPL12 PECAM1 STK25 PSTPIP1 GCN1 STAMBP TPP1 WDR6 KDM5C RXRB GGA3 C18orf32 HDGF SDR39U1 VPS52 BTG1 ARHGEF1 XPO1 UBAC1 CHMP2A IRF3 SHOC2 EOLA1 ASXL1 SLC17A9 ACTN4 USP11 PCMTD2 RAB5B RNF220 ACAA1 H1-10 TSFM WDR70 STAU1 HGS DYNC1H1 PRKCD H2AC19 PEBP1 SRRM1 GORASP2 SKIC2 CEP192 INO80B RBM4B F8A1 STX12 TOB2 RPP14 CAP1 HSP90AA1 CLSTN1 ALDH18A1 TUBB3 SULT1A4 TCTN2 TRMT5 SMPD4 TUFM IST1 CBFB DUSP3 RPL10A RPL18A UBR5 SRM FKBP15 NSUN3 RNF146 SSBP3 HNRNPUL1 POLR2A SGSM3 TRMT112 EHMT2 THEMIS2 H4C2 FAM193B ASH2L SF1 GNAI2 SCMH1 RPL10L PFKP ZBTB5 KLF2 CENPT TBX21 SHFL MRPS31 SLC38A10 ZNF335 LHPP GRPEL1 MAN2B1 BAZ1B TUBB4B MYO18A RPS14 RNPS1 PNPLA6 NBEAL1 TRPV2 ANXA11 PDPK1 KCTD13 ADPGK STX5 SRRD POLR3K HDDC2 KIF5B HEXA MAPKAPK2 DNAJA3 PREB FAM117A PLD2 SH3BP5 UBE2V2 USP21 UQCR10 CD81 ATP5PD PAXBP1 DGKA GPR132 GRK6 STX6 GMIP BAG1 ZFP36L2 ZNF839 AHCY NAP1L4 HNRNPC CSNK2A2 NONO PGGHG RANGRF MRPS18A DCAF8 PTPN9 WAC CD37 SF3B4 INPP5D KPNB1 RRAGA NOTCH2 RBM4 PPDPF PSMD5 GADD45B PRRC2A MRPS33 VASP SCAMP2 MSL2 ZNF148 TAF12 TIMM8B DNAJC8 PRDM2 PLEKHO1 KAT6A IRF1 BCL7C PFDN2 PAFAH1B1 CTBP1 PLEKHM2 DNPEP TGOLN2 MEN1 TAF1D PDE6D RNF13 RUFY1 COX4I1 GEMIN6 MYG1 INTS15 EXOC1 COX7A2L BRD3OS SYNPO FAM111A AP1G2 GABPB1 SUPT5H RPL38 HSBP1 GRINA ORAI3 ABHD14A ECSIT WASF2 CDKN1B IKBKE SETDB1 UPF3A STAG2 RPL23 RPL7A PRPF8 FGD2 BRD4 ME2 ABHD17A EIF1 ACAP1 LIMS2 DHX30 HADHB MCCC1 ABHD17B PSD4 STK17B JAM3 JUP YWHAQ PRRC1 RAB1B RFC1 GUK1 GIT2 TUBD1 YTHDF3 MAP7D1 METTL9 ATP5ME ELF4 ULK1 CLIP1 CDK16 BASP1 GLRX ESD MRS2 CNOT7 STK10 GM2A ARFIP2 SLC41A3 AGPAT1 ACTG1 TRAPPC6A GSS SPINT2 ILK BPTF ENO2 DRAP1 ABCC10 MYO9B CDC40 FLNA NHP2 NUMA1 SNX3 EEIG1 PPIE SPG7 PRMT2IP PALM2AKAP2 NAGPA DENND4B NELFB MRPL2 EIF4B CDK11A SLC12A6 DAXX EHBP1L1 COPG1 HSPE1 RHOBTB2 TNIP2 MVP MAPRE2 PRDX1 MRPL18 RAE1 IL11RA SQOR ATP5F1B SYNGR2 CSK GPR18 DR1 ZFP36 IL2RG DNAAF5 CPSF7 ILF3 AAAS ZNF76 H2AX ATP5MG MLF2 BAP1 GBP2 PLAC8 ARHGAP15 ACTB ATP5MC1 TPI1 KDM5A NUP93 TNFRSF10B PSME3 ARMCX6 PARP1 SLC12A9 VEGFB ACO2 UBTF MAP2K3 INTS5 ENO1 MCTS1 NT5C2 SLC25A22 COPS7B FAM162A EIF4G3 FMNL1 RPS5 MEPCE LSR PPP3CB GRK2 PPP1R14B POGK PLOD3 PCIF1 RNF19B INTS8 TUBA1B VPS4A VPS13B JMJD1C WIPI2 ARL6IP5 CSTF3 RPS12 CBR4 ANKRD11 SEMA4D CORO1C MCFD2 MSN TMEM222 RIPK1 MGST3 BACH1 TFEB RETREG3 EDEM2 MX2 PIGP CD44 ARID5B MINK1 UTRN RPF1 ZC3H14 SINHCAF SYT2 EOLA2 KLRG1 PRPF4 UBE2V1 LSP1 SLC15A3 RASSF1 CABIN1 ACTR2 PCBP1 DDX39B SLC2A6 GTF2H5 TPM4 TBL1X CORO1A TMC6 AEBP1 SPI1 FBXO16 CLK1 CALCOCO2 ANKMY2 NFATC1 IKBKG PRKCSH IRAK1 CANX MOSPD3 EIF3A POLM ANXA5 MAP2K2 NDUFB2 ATP6V0E2 NARF ZNF384 GLUD1 NEMF AKT1 BRD2 MRPS34 SEC24C TMEM39B TRIO COPS6 COTL1 LSM7 PTPN18 MCM3AP PTCRA NDUFS8 CYB561D2 LBH CALM1 HEXB PIK3R5 PYCR1 TEX10 KDM1A CFL1 PTOV1 RIPOR1 CAPN1 ELK1 LRRC47 BANF1 DCTPP1 GPI GTPBP6 ADRM1 TLE4 LMAN2L NIPSNAP2 PTCD1 PRPSAP2 TMED5 DDX41 RPS6KB2 XAB2 CD22 PEA15 SERINC1 PEDS1 POM121C ELOB OGFOD1 HECTD3 CNNM3 CD19 POLDIP2 NFKBIA SPTAN1 JPT1 COX6B1 LPCAT1 GOLPH3 IL1RAPL2 EBAG9 BTBD2 TP53 CAPZB GBF1 HDAC6 GPSM3 GANAB UBE2I JUND EFHD2 CARS1 USP5 NIT1 ST14 S100A4 RGS14 RPL34 HLTF EIF3B CLPTM1 MAPK6 MED25 TMEM214 RGS3 TRAPPC14 RNF4 VPS37B TTC31

Column: pone.0257343.s002.xlsx-Genes_in_each_module-Module_black
Caption: Genes in each module.(XLSX)  Click here for additional data file
Genes (53): TMEM258 KAT5 SEC61B GSDME ARHGDIB SLC35B1 PIK3IP1 PARP3 CLINT1 JARID2 PTP4A2 SUB1 JCHAIN S1PR4 PHF20 LDHA MFN2 AVPR1B UAP1 SAR1B ABCB7 PSMA5 ARFGAP3 RMDN1 PRDX4 RPL19 DOK1 PRUNE1 LRRC8D PRX CXCR4 AFTPH SRSF9 CYCS ALG5 EEF1G HUS1 SSR4 MTHFD2 SYT17 FKBP11 TXNDC15 ARL4A NHLH1 SS18 ARF4 DAD1 GOLT1B PPP1R7 MAN2B2 DCLRE1C SEC61G RPS9

Column: pone.0257343.s002.xlsx-Genes_in_each_module-Module_brown
Caption: Genes in each module.(XLSX)  Click here for additional data file
Genes (737): DLG1 ANAPC13 RPL7 SRP9 ZC3H4 TIA1 PFAS IARS2 RWDD1 HOXC4 UGP2 ZBED5 DDX19B TPRKB RAC2 CEBPZ TPD52 TLE1 NRF1 EMG1 RALB RETREG2 HLA-DOA CLEC4A WIPF1 TRAF4 HLA-G GPN1 C4A TDRD7 FDPS TMEM131L TTC17 RPS15 NR3C1 ADAM28 MRPS14 STRAP JUNB BCAS2 MAD1L1 FBXO28 ABCB4 TUBA1A IFNGR1 ATP10D FRYL ZNF587B WDR3 MIF IQCB1 ECI2 PTPRK FANCF USP12 TOMM70 TRA2B GPR65 GRHPR OSGEPL1 NDE1 GRN GNPAT ELF2 ZNF143 ADCY7 ST6GAL1 MDH1 PPIL2 RPS10 EEF1A1 LDLRAP1 ST6GALNAC4 MT1E DAZAP2 JAK1 TBC1D15 UBE2E1 PSMD6 ANKRD49 IRF8 UNC50 EAPP SNRPC EIF2B2 CDYL HAUS3 TMEM168 SETD2 ZNF85 SMARCB1 POGZ ZNF264 KHDC4 WAPL RAB8B ZCCHC4 TCF20 POLR2M TJAP1 WDR44 ITM2B TRMT2A HECA SMARCC2 POLB STX1A RUBCNL IPO7 BIRC3 UBE2D3 SCP2 TCF25 ZFP36L1 CAST CD55 CAMLG PES1 VAV3 RPP38 CLP1 INSIG2 HLA-DMB APRT DRG1 PTPN1 RRAS2 SMIM7 USP33 CGRRF1 REV1 NUP107 CCR6 SUCO HLA-A ZNF451 PARL NT5C GPS2 DUSP11 GDI2 PTPMT1 NGRN DYNC1I2 RORC CAPG VAV2 CHST2 SRP54 PEX11B FAM3C ZMYM6 ANKRD46 FBXO21 PRKRA PSMA1 UTP25 CNOT2 ARHGAP25 TMEM87A MAPK1IP1L DNASE2 RPL31 SNX10 OSBPL8 ITGAL RNPEPL1 NAA16 CDX1 TTC1 RPLP1 HNRNPH1 C5orf15 RBM23 RBX1 NFX1 RPL35A LYST RNF126 CREB1 CTSA PDCD6 CHI3L2 C11orf16 DRC4 POLE3 ARL8B CRNKL1 CNBP CTCF RABGEF1 STK17A MBNL2 DDT CFAP20 IGBP1 CDKN2AIP TSC22D2 VAPA TCERG1 IMP3 CUL5 SUMO3 PTRH2 KRCC1 IRF7 MRPL28 ADSL ATP13A1 EIF3H SEC22B ACSL3 PPP1R10 SERTAD2 TMEM165 INTS9 EIPR1 CHSY1 ANXA8 MSMO1 RPL5 OARD1 LRPPRC RSBN1 NR4A1 SPTLC1 UBXN4 VAMP8 TBC1D13 HSF1 MRPS28 KLHDC3 ACTR10 ABHD10 TRIM52 TIMM10B SEC13 TBCB CD99 BFAR MFAP1 DPF2 EXOC3 SAYSD1 INTS12 SIRT1 CYB5R4 MYD88 USP8 TIPARP RTCB WASHC3 DOK3 CCDC92 NUP85 DPY30 CLASRP IFI16 NBPF11 GAPDH GTF2E1 STYXL1 BRMS1 ANKRD10 SLC9A6 TMEM33 ADARB1 GSTM2 FCHSD2 TSR1 GSTM1 CKLF-CMTM1 WDR5B ALG11 MBNL1 AFF1 STAP1 CDC5L MRPL35 GOLGA7 RNGTT RAD23B GJB4 SMG8 ING3 FMR1 KMO ABLIM1 SAV1 HGH1 GSTO1 ARAP2 VNN2 MAPK14 RYBP DHX40 PURA MAGOH NUP50 FOXJ1 SQSTM1 HLA-DMA TXNIP TMED7 ORMDL2 USP9X ZCCHC8 BTK FAM8A1 RITA1 MAD2L1BP WSB1 MORF4L2 SNRPB2 TXNL4B DERL2 SNRPG SELENOT PGLS TRAF5 UBL5 GALR3 P2RX5 ISOC1 ZNF274 IMPA1 POLR2K SMC6 CYP3A4 SENP6 MT2A PMS1 PAOX PRKCQ USP22 CERK TMF1 PIK3C2B CAPN10 HYPK CD200 PUM2 UTP18 MRPS11 SDCBP DDX10 RWDD2B PRODH2 ATF7IP2 SCAND1 PPP1R8 PSMB7 PNN CREB3L1 IFRD1 CNOT6 PDE4B VIPAS39 PIP4K2C HPCAL1 AK6 KIFC3 NBL1 PAK4 TMEM123 TZMP1 SPDEF PRP4K TRIM27 SNX5 ADPRM ACADVL TCAP HNF1B TSN ANKHD1 CD300A TAGLN2 ST13 SYF2 THOC2 NUAK2 MTMR1 CDH22 RPS29 PRIM1 PHACTR1 GGA2 ZNF266 CD79B UQCC1 RBBP7 MRPS18B LGALS1 YJU2B NUBP1 UBE3A SLC5A5 PSME4 SNAPC5 PPT1 LMF2 MRPL3 FGR HIF1A FOXO3 HLA-DOB EIF3L RDH14 KMT2A VWA5A PCF11 ADAM10 TNFRSF13B OCA2 ATAD2B ARMC1 TGM5 DDN GNL3 YKT6 PPFIA1 RAB14 COQ4 MIOS MAP3K8 NDEL1 ITM2A FBXO9 CLCN4 MSANTD2 CAPN2 TAB2 TMSB15B GRM4 KDM4C ZDHHC6 RNF6 RIOK3 PSMC4 NAPA IFFO1 RAB3GAP2 RPS17 TBCC SPCS2 LSM4 AKAP7 DRG2 UBE2G2 USP1 ID3 RALA IDH3B EPHA4 VOPP1 MALT1 CA5B ATP5F1D ATN1 RSAD1 SELL RPS3 ASNSD1 RCBTB1 SNRPB ZNF706 AGPAT5 NDUFA6 MT1HL1 RALGAPB TINF2 LAPTM4A CDKN1A LCMT2 CDC23 CALHM2 PNP ARHGEF7 MOAP1 SPOP MED23 TGS1 CKAP2 GLIPR1 TRIM22 ZNF22 ZBTB11 DDX50 PLEKHO2 MMD MT1H POP5 ZZZ3 CLIC4 PIK3CA TCEAL1 DCP2 MTR NSF ZC3H15 ZER1 PHF11 FOXJ3 HNRNPH2 DDHD2 TCEAL4 TMX2 SLC38A2 SMN1 RALGDS LUC7L3 ATP1B3 AIDA TAF5L RPS6 USO1 TGDS SARAF CCT4 DHX15 CNOT8 GSDMD EEF2 WDR45B UQCRFS1 NGDN HEBP1 PBXIP1 CDC42EP3 RPSA GTF2H1 MFN1 DENND2D HLA-F SEC63 TRIAP1 BABAM2 ECHDC1 BBIP1 PSMA6 KLHDC10 PPID RALBP1 EXOSC8 WDR26 SEC61A1 PRDM4 XYLT1 ALOX5AP MORC3 ALG6 PSMC6 RABGGTA HAUS2 EPS15 RBM7 DEFA1 EDEM1 FUBP3 PTPRO TUBA4B MICU1 KRT10 YWHAH MIS12 PMS2 FASTKD5 DDX54 PPP2R3C MAT2B PIEZO1 CD82 CDIPT LTA4H BNIP3L IDH3G LYRM1 CBX3 AP2S1 PPP2R5C KMT5B REV3L SUMO1 OBI1 OXCT1 FADD DIDO1 PSMB8 PUM3 MTCH1 SOBP UFM1 SPSB3 ELL3 DFFA CD46 ARMC8 BEND5 MAPK8IP3 TCF12 GNL1 COASY ARF1 ENPP4 HNRNPDL ARGLU1 OSGEP RNF123 CTNNBL1 GIPC1 HNRNPK BHMT H2AC25 NPAT MEX3C C2CD5 USPL1 PDIA3 CHORDC1 STK26 FBXO34 NUP88 CIDEB ZDHHC14 ZMIZ1 FRAT1 MCM5 CHCHD2 MICU2 C2orf42 CCNG2 PPA2 SLC38A1 NOL11 SLC2A5 HMGN2 HLA-B ABRAXAS2 ZCCHC10 NR2C1 ZNF140 MLXIPL DNAJC10 ZBTB32 OVGP1 MAN2A2 ZNF146 NOP10 POLR3C PKIG LTN1 C5orf22 PSMD13 GJB1 ADK TFAM COPS5 GPR153 PEX2 WDR12 IFT20 EIF3E PANK4 TRIM13 TRAPPC2 KHDRBS1 SEH1L SLC29A3 TBPL1 SMARCA2 CYTH2 MXRA8 SEC62 PDS5A MFAP3 NEDD9 BTAF1 KCNQ1 PLAAT3 KDM7A NCR3 RASA2 PRPF6 TYW2 TM2D3 RRP1B NUP98 PRPS2 ATP1A1 DDX1 PRELID3B DICER1 UVRAG GOT2 MYO1F GSPT2 HMGB1 MEF2C SLC25A6 BLMH AMHR2 TNFSF10 CD72 ZNF468 PIGC NAA60 POLG2 YTHDC1 TAF11 MT1F R3HDM2 P4HA1 PCK2 CLEC2D TMEM243 NUDT4B CCNB1IP1 RPIA SHQ1 TCTN1 TEFM UCKL1 LIPA TANK LUZP1 ICE1 IDI1 YBX3 PPWD1 RANBP3 MCUB CLEC2B NSMAF SSB RPS23 CEP63

Column: pone.0257343.s002.xlsx-Genes_in_each_module-Module_green
Caption: Genes in each module.(XLSX)  Click here for additional data file
Genes (134): RPL14 NUSAP1 TMEM161A RPS7 NFATC3 ANAPC15 AHSA1 UBE2G1 FAU LGALS3 TRAM1 GSE1 NHERF1 TXNDC5 FBL GALNS FLII TPP2 TMEM9B MZB1 RHOQ ATXN2 RPS19 TNFRSF17 CAT CD38 ANKZF1 GNB3 TMEM208 TMPRSS6 HNRNPA1 C9orf78 EDF1 RNF113A ATIC IGK RPL32 AIFM1 PTS EXOSC5 MRPL34 HYAL2 IRF4 NBPF12 SLAMF7 KAT2A EIF3D SSR1 CASP3 PDIA6 MANF MLEC RPL3 XBP1 MPST TENT5C CREBL2 THAP4 ERGIC2 IGLL5 NACA CRELD2 TAF6 RRP7A PCLAF SH2D2A NECAP2 DDX27 FBXO42 PRRC2C LETMD1 RTF2 NDUFV2 TRIB1 S100A10 CYBA PFDN5 RPL22 SRGN SEL1L HSD17B7 POLR2E ITM2C SLC16A7 SIDT1 GSPT1 TRIM26 DDX39A CFAP298 TMBIM6 GRB2 S100A8 CD59 HSPA5 VDR APEX1 HEMK1 GPR15 PPIB COL18A1 FUT8 HDHD5 EEF1B2 SMYD3 PTTG1 TUBA3D DDX17 ANAPC1 ZBTB38 XRCC6 ATP2A2 UBE2J1 TRIB2 GPRC5D SEMA4A RPN2 GLO1 MSRA CDC25B SMC4 ARL4C SRPRB MYDGF GALNT1 APH1B LSM1 PAIP2B NPIPB15 HSP90B1 CDC42SE1 SPCS1 LRRC59 ITGB1 DEF8

Column: pone.0257343.s002.xlsx-Genes_in_each_module-Module_grey
Caption: Genes in each module.(XLSX)  Click here for additional data file
Genes (851): BIN3 PPM1A DHRS1 NIPA2 UBR2 ACTR1B PMM1 SMC5 GATD3 DNAJB1 RHOC TARBP1 IRF9 SLC9A1 ANP32E ZNF318 HBA2 UBL4A ZP3 PIH1D1 ACP6 SURF1 FCN1 ARL2 TERF2IP CARHSP1 DTX4 ERCC8 H2AC14 COMT UBE2Q1 ISG20L2 CNTNAP2 PRR3 ATP6V1B2 TRADD TMED2 SNUPN RCC1L DHPS WIPF2 KIF13B CDK13 SLC35F2 PRB3 BSDC1 U2AF1 ENTR1 SIRT7 MZT2A ATMIN PEAK1 WDR77 PTPRU TMEM260 ITPKB OTUB1 PLP2 HDAC2 S1PR1 ATOX1 PRPS1 PTPN4 MYBL2 NDUFA1 KRTAP5-8 GPA33 IMPDH1 RIOX1 PRKD3 IL2RB TUBA4A TMSB4Y GOLGA3 GMEB2 MRPL46 SPG21 VPS16 SLC6A16 CD63 IL7R NDUFV1 PNMA3 PDCD4 SETD3 TGIF2 POLD4 UBE2D2 CPT1A HBB TSPYL5 IGFLR1 USP6 EIF4E CHIC2 DHDDS ARPC1A NSFL1C THADA DCXR PSMB5 PARN RANBP2 KIF5A CLK2 COX10 NELFE YTHDF1 SRPK1 ATP6V1H PITRM1 LST1 YPEL1 DPM2 FIS1 RING1 CCNL2 REXO2 PXMP4 PSMD2 MPHOSPH8 METTL18 TMEM106C HSD17B12 HAX1 CBFA2T2 NCR2 DCTN2 LCP1 AURKAIP1 PTPRN2 EIF3CL ARHGAP1 COX15 FAM193A MPV17 GUSB SLC25A5 SIVA1 VRK3 COPZ1 ZNF692 BACE2 SERP1 ARHGEF3 CTDSP2 PARD6A FN3KRP SPX ATP6V1F TUSC2 ZNF91 EIF2S1 EIF5 CR2 HSPH1 PEPD PSME1 ATF6 IMMT HPF1 SELENOW KARS1 HSD17B10 PVRIG PDE6G WDR37 TNFSF13 MGMT ECH1 KLF6 TMEM147 POLR2H ADD1 TACC1 MCL1 METTL13 MORN1 POP7 CSNK2A1 LARP4B BICD2 DYRK2 UXT EIF2B1 WASHC2C CHRNA2 RASGRP1 PAPPA2 TMEM164 MFF INPP5K KHNYN OXSM WDR59 ZNF671 FKBP2 GIT1 PAAF1 DDX31 EGLN2 GCC1 S100A9 ADAP2 PTEN VPS13D YJU2 BTN2A2 XPC MLPH PLEKHJ1 EIF3K DECR2 NCF1 ZNF444 POLR1D PDHX MZT2B KIF3B IER2 TMPRSS2 CPSF4 UGT2B17 GGNBP2 LOC102724250 CYBB TNFAIP8 PIGT CCDC69 PIK3R1 TMEM59L THOC5 MTERF4 VPS35 SDF2 LAS1L LARS1 PNRC1 MYC USP16 NPC2 MTF1 COCH SF3A3 POLR2C PRF1 ARFGEF1 PRR13 RAB27A NDUFAF3 TMOD1 BCAP31 PSMB2 ZNF331 DDX24 NDST2 PTMA TMEM248 UBA6 PSMD8 MS4A1 PXDC1 RPS18 PNISR NCOA6 RPL36A CNTRL NT5E LY9 SAE1 CYP27A1 RPLP0 RABL2B MUC8 TCTN3 LYZ FRAT2 ZNF212 ARL6IP4 SPG11 NME3 FBXW12 EMC8 HOXC11 ARPIN-AP3S2 MSL1 NIF3L1 CDC42 PPIH RNASE6 PPBP QDPR ERAP2 EIF4H SLC25A38 SUGP1 CHMP3 ELP5 PAICS NCF2 VPS72 FADS3 RAB11FIP1 ATG101 NCOR2 MZF1 UIMC1 SKAP2 RCN2 TRIM21 SNX1 TOR1A KXD1 CMC4 QTRT1 CHPT1 ASMTL UBQLN2 GTF3A TFRC JOSD1 GLYR1 TYROBP EP300 ITGB1BP1 CIRBP HSPA1A CEND1 RNF103 SMAP1 SYNGR1 COPS7A PAF1 DNAJC11 CCNP PPP4R1 CFDP1 GPAA1 CHPF2 ACOT8 POLG CLUH IMPDH2 ACBD3 VDAC1 PMPCA REEP2 MRNIP TIMELESS RER1 CWC25 MX1 IRF6 NAA10 GFUS EAF2 DNAJC4 PHC1 G3BP1 ORAI2 SNX6 SIT1 RMC1 BIN2 PLEKHA2 HLA-DQB1 HSPA1L DNAJC7 RAF1 RHEX SCN3A ARHGEF16 SH3BP2 FAM120A BTF3 AEN NAXD TSPYL2 ENTREP1 HGSNAT DCTN5 TMEM140 NAIP MFSD11 ATG2A SCRIB RGS2 YWHAB ZMYM3 PALM PKD2L1 CRYBG3 FBXL12 BLM SLC25A14 TRANK1 NOP56 YRDC ZC4H2 NBR1 EXOSC9 WEE1 C4B NUDC PDE4C ATF2 EFCAB14 ZNF394 SIGLEC5 HLA-DPA1 CDC27 PGAP2 C1orf115 ADM2 SLC7A7 MAP1A FHIP2B COX8A DCAF11 FANCG PARP12 PSAP TSPAN3 NMT1 EXTL2 MPHOSPH10 IL9R TAP1 IMP4 NAT9 DPEP2 ENGASE BLCAP ARPC2 CEPT1 USP47 IL1B TRAPPC8 FUBP1 IPO8 SQLE EIF2B4 OPHN1 IRGQ STX16 WDR55 ATAD3A FOXO1 WARS1 TPD52L2 PRPF19 CIITA GIMAP1-GIMAP5 CASP9 CDKN2D CHRNB2 FAF1 ZKSCAN1 ZNF638 MAP4K4 TRAPPC10 GSTM5 MUL1 BRD7 CYC1 ABHD4 AMFR ZC3H11A INO80D RCL1 BECN1 ZNF592 ZW10 FAN1 ELOA MMS19 RASGRP3 ING1 CD3D PLA2G6 COG2 BCS1L GNB5 PDK1 IFNAR2 HLA-DQA1 RPL17 HMGB2 APMAP MPHOSPH6 PRKCB CPA4 XPO7 CYB5A DENND5A DPYSL2 DIABLO ISG15 DPM3 PHF10 COX20 SLC35E2B RIPOR2 ERH CX3CR1 LAGE3 SLC66A2 PSEN1 KYAT1 NEK9 GAS6 RMDN3 CEBPB SLC2A14 DPH2 MYLIP HMOX2 RGPD3 FNBP1 POLA1 C2orf68 POLR1B AIMP2 GNA12 DGCR2 DNAJC9 OXSR1 NLRP2 TMEM134 PF4 TIMM22 PRKAB1 LMNA EMC7 ASNS NELFCD M6PR CSTB CSTF2 SLC46A3 CD40 ALDH5A1 TTN DDOST DYNC1LI2 EP400 PHF21A CD247 ANXA4 SP110 CRY2 ZNF587 METTL4 LRRD1 CNPY2 STK38 CRAT BTBD1 BOLA2 PLCG1 H3C8 VPS28 SLC25A44 DAPP1 PRPF40A NME6 AATF STIP1 MPDU1 CISH PTGR2 PSMG2 NAT10 SLC12A7 APOL3 SP140L JRK IFITM1 STAT5A FBXL14 SRPK2 MAU2 ZNF253 MIIP SRSF6 IFNGR2 PCNT BCORL1 GALNT2 FOLR2 SNAP29 ZNF721 C6orf47 WDR48 CDK4 FCER1G LANCL1 DARS1 HNRNPAB GID8 GZMK ZNF665 BICRAL UGCG FARS2 OR1D2 PWP2 HECTD4 TOP6BL SOS2 USP39 CEP350 SEC16A KIFC1 FBXW4 SUCLG1 CAPRIN1 FMC1-LUC7L2 MKNK2 RPA2 RNMT ZFPL1 TFG NDUFA10 DSP LMO2 EIF3G NDUFB8 TRPV6 ZNF611 GTF3C5 SEC31B PRMT2 CDK14 TMEM156 PPP1CA RBM25 ISG20 TRIM33 UBXN1 SMU1 HHEX CD86 ZNF189 LZTR1 APOO POLD2 MICB CACFD1 UBC FIBP GALNT3 HNRNPR CMTM6 SYNCRIP SLX1B LSM14A INPPL1 DNAJA2 SETD1B EIF5B SNX11 PDE8A PLEKHM1 MDN1 PFDN1 TRMT1 MAP3K1 AKR1B1 SLC25A20 LRRFIP1 CD14 ZNF160 AKR1A1 SUSD6 NVL HSP90AB1 PSMB10 AGO1 TARDBP ARHGAP33 C11orf21 XPA HAGH TYW1 UTP6 HLA-DRB5 APBA2 ZNF136 CAV3 CHST15 MMP14 TMEM160 ZNF710 TPT1 GMCL1 SLC50A1 HBA1 ERCC1 WDR1 TSPAN1 UBE2NL WASHC5 LILRA4 GFOD1 ZNF224 SERPINB1 USP14 DNAJB2 EIF3C MRTFB NDUFS7 PGPEP1 S100A12 PGM1 PUM1 CD2 R3HDM1 KLHDC2 CD96 DDIT4 HSD17B11 SLC35E1 SAR1A MCM3 AP2B1 KBTBD4 ZNF532 TSC22D3 HMGCL TOE1 PPP2R5B ZC2HC1A TESK1 HLA-DPB1 AAMP CLPP ARF5 TNPO1 S100A1 DDX23 ADAT1 STRADA FTO TXNRD1 NBPF10 RNF139 CTC1 ETFB GIGYF2 BRD3 FYN CTSG CRYBB3 MBOAT2 RSU1 WDR73 ACTR1A NDUFC1 UMPS DAZAP1 MTX1 NBPF1 CERT1 SGTA ACBD4 WDR41 CD2BP2 HNRNPU TMEM11 FUS NEIL1 AMPD3 NFKBIE DMAC2L ABITRAM C16orf95 ATP5F1C RHOF TCL1B THAP12 GCC2 AMBRA1 HDAC3 HMBOX1 VEZF1 TBC1D5 DCTN3 ALDH3A2 POLR2J EIF2S3 GPM6A APOBEC3C RNPEP MCUR1 HSPB1 PGS1 CHCHD3 CSH2 ZNF26 VPS26C PHGDH DPP8 IQGAP1 CD180 AIP IARS1 NDUFA13 SLC25A3 SNRPN USP34 DNAJC13 SLC37A1 MFHAS1 CHFR RHOH MRPS27 EFNB3 DNASE1L1 RASA3 NAA40 NDUFA9 MICA PLAAT4 DHX16 KLRK1 COLGALT1 RBBP6 TRAPPC2L MRM3 STARD7 GPX2 C21orf91 METTL3 ADIPOR2 VAMP3 XKR8 SULT1A1 NCKAP1L ITPA SLC25A46 MAP2K1 DMAC2 ANKRD17 GPX4 ABCF2 NDOR1 CCZ1B SPAG7 ADGRG1 GPX1
